Gene lists read by software from the paper's tables and supplementary files (Rummagene). Names were converted to human gene symbols, whatever the organism studied; row order is not kept.

Genes (7): CCL22, MIF, IL10, ABCG2, GAPDH, PROM1, ABCB1
Column: 13046_2019_Article_1166.nxml--Gene
Caption: and amplifications were performed with the following conditions: total reaction volume: 25 μl, containing **1**  Primer sequences for qPCR reactionsMIFCD133Notch1ABCG2ABCB1GAPDHTNF-αIL-1βCCL22IL-10iNOSSrc

Paper: PMC6489343
